Paper: PMC7897557
Gene lists read by software from the paper's tables and supplementary files (Rummagene). Names were converted to human gene symbols, whatever the organism studied; row order is not kept.

Column: main.nxml--Marker
Caption: <0.5% CD133 and a negligible amount of (<1%) myelomonocytic cells (CD14/CD15) (Figure 3G and **Table 1**)  Expression Profile of X13 hiPSC-Derived Erythroblasts from Spinner Culture DifferentiationCD235aCD235a+ CD71+CD235a+ CD71−CD36CD45CD43CXCR4CD133CD15CD14HbFHbA
Genes (8): CXCR4 FUT4 SPN PTPRC CD36 PROM1 GYPA CD14

Column: mmc2.xlsx-Sheet1-Table_S1_List_of_genes_identified_based_on_publication_for_comparison_of_erythroid_cells_differentiated_from_hiPSC_and_adult_CD34_cells
Caption: two of the previously identified genes (ARID3A and BCL11A) between hiPSCs and adult erythroblasts (**Table S1**)  Table S1. List of Genes Identified Based on Publication for Comparison of Erythroid Cells Differentiated from hiPSCs and Adult CD34 Cells
Genes (29): SPTB KIT TUBB2A PITX1 PPOX ALAS2 PKLR CTNNA1 BCL11A ADD1 SPTA1 MAP1B CD47 MYB ARID3A BPGM FECH ANK1 SLC4A1 HMBS CPOX EPB41 SOX6 G6PD SLC25A39 NFIA VIM MARCKS TRIM58

Column: mmc3.xlsx-Sheet1-Unnamed_1
Caption: Table S2. List of Primers Used in This Study
Genes (26): PMAIP1 GATA2 TXNRD2 GAPDH BMP4 CASP8 RUNX1 PSMB8 SPI1 IL7R TNNT2 LMO2 PECAM1 HBZ JUN TUBB1 CASP4 IGF2BP1 HBD ARID3A CDX1 GATA1 BCL11A CCL18 CDX4 KRAS
